Gene lists read by software from the paper's tables and supplementary files (Rummagene). Names were converted to human gene symbols, whatever the organism studied; row order is not kept.

Genes (20): ERBB2, DDR2, FGFR2, FGFR3, PIK3CA, CTNNB1, KRAS, NRAS, MET, EGFR, FGFR1, FBXW7, BRAF, TP53, ALK, NOTCH1, ERBB4, STK11, PTEN, SMAD4
Column: 535_2026_2479_MOESM1_ESM.xls-Sheet1-Unnamed_6; 535_2026_2479_MOESM1_ESM.xls-Sheet1-Unnamed_11; 535_2026_2479_MOESM1_ESM.xls-Sheet1-Unnamed_16

Genes (7): DDR2, EGFR, KRAS, PTEN, PIK3CA, TP53, FGFR3
Column: 535_2026_2479_MOESM2_ESM.xlsx-TSVC_variants_IonXpress_005_hg1-Unnamed_6; 535_2026_2479_MOESM2_ESM.xlsx-TSVC_variants_IonXpress_005_hg1-Unnamed_11; 535_2026_2479_MOESM2_ESM.xlsx-TSVC_variants_IonXpress_005_hg1-Unnamed_16

Genes (16): FGFR3, PTEN, ERBB4, SMAD4, FGFR1, PIK3CA, MET, ERBB2, FGFR2, BRAF, TP53, EGFR, FBXW7, STK11, NRAS, DDR2
Column: 535_2026_2479_MOESM3_ESM.xls-Sheet1-Unnamed_6; 535_2026_2479_MOESM3_ESM.xls-Sheet1-Unnamed_11; 535_2026_2479_MOESM3_ESM.xls-Sheet1-Unnamed_16

Genes (14): ALK, FGFR3, EGFR, SMAD4, ERBB4, PIK3CA, STK11, CTNNB1, FGFR1, DDR2, TP53, KRAS, FBXW7, NOTCH1
Column: 535_2026_2479_MOESM4_ESM.xlsx-TSVC_variants_IonXpress_002_hg1-Unnamed_6; 535_2026_2479_MOESM4_ESM.xlsx-TSVC_variants_IonXpress_002_hg1-Unnamed_11; 535_2026_2479_MOESM4_ESM.xlsx-TSVC_variants_IonXpress_002_hg1-Unnamed_16

Genes (16): STK11, EGFR, KRAS, DDR2, FGFR3, ERBB4, FBXW7, FGFR1, CTNNB1, TP53, PIK3CA, SMAD4, NRAS, PTEN, AKT1, NOTCH1
Column: 535_2026_2479_MOESM5_ESM.xlsx-TSVC_variants_IonXpress_004_hg1-Unnamed_6; 535_2026_2479_MOESM5_ESM.xlsx-TSVC_variants_IonXpress_004_hg1-Unnamed_11; 535_2026_2479_MOESM5_ESM.xlsx-TSVC_variants_IonXpress_004_hg1-Unnamed_16

Genes (14): KRAS, DDR2, PIK3CA, FGFR1, EGFR, MET, STK11, ALK, SMAD4, BRAF, FGFR3, ERBB4, NRAS, TP53
Column: 535_2026_2479_MOESM6_ESM.xls-Sheet1-Unnamed_6; 535_2026_2479_MOESM6_ESM.xls-Sheet1-Unnamed_16

Genes (15): DDR2, SMAD4, FBXW7, ALK, MET, STK11, FGFR3, BRAF, EGFR, TP53, FGFR1, KRAS, NRAS, PIK3CA, ERBB4
Column: 535_2026_2479_MOESM6_ESM.xls-Sheet1-Unnamed_11

Genes (17): PIK3CA, TP53, ERBB4, BRAF, MET, STK11, SMAD4, EGFR, KRAS, PTEN, FBXW7, FGFR2, ERBB2, DDR2, FGFR3, NRAS, NOTCH1
Column: 535_2026_2479_MOESM7_ESM.xls-Sheet1-Unnamed_6; 535_2026_2479_MOESM7_ESM.xls-Sheet1-Unnamed_11; 535_2026_2479_MOESM7_ESM.xls-Sheet1-Unnamed_16

Genes (12): CTNNB1, PIK3CA, FGFR1, STK11, FGFR3, DDR2, EGFR, TP53, ERBB4, PTEN, KRAS, SMAD4
Column: 535_2026_2479_MOESM8_ESM.xls-Sheet1-Unnamed_6; 535_2026_2479_MOESM8_ESM.xls-Sheet1-Unnamed_16

Genes (11): TP53, EGFR, ERBB4, SMAD4, KRAS, STK11, PTEN, PIK3CA, FGFR3, FGFR1, DDR2
Column: 535_2026_2479_MOESM8_ESM.xls-Sheet1-Unnamed_11

Genes (18): PIK3CA, FGFR1, EGFR, STK11, BRAF, CTNNB1, DDR2, PTEN, ERBB4, FBXW7, MAP2K1, KRAS, TP53, FGFR2, ERBB2, FGFR3, ALK, SMAD4
Column: 535_2026_2479_MOESM9_ESM.xls-Sheet1-Unnamed_6; 535_2026_2479_MOESM9_ESM.xls-Sheet1-Unnamed_11; 535_2026_2479_MOESM9_ESM.xls-Sheet1-Unnamed_16

Genes (13): PIK3CA, DDR2, BRAF, STK11, TP53, ERBB4, FBXW7, CTNNB1, EGFR, FGFR2, FGFR3, PTEN, SMAD4
Column: 535_2026_2479_MOESM10_ESM.xls-Sheet1-Unnamed_6; 535_2026_2479_MOESM10_ESM.xls-Sheet1-Unnamed_16

Genes (12): STK11, FGFR3, PIK3CA, SMAD4, DDR2, TP53, BRAF, EGFR, FGFR2, FBXW7, ERBB4, PTEN
Column: 535_2026_2479_MOESM10_ESM.xls-Sheet1-Unnamed_11

Genes (19): MET, PTEN, NRAS, ERBB2, FBXW7, FGFR1, FGFR3, MAP2K1, SMAD4, DDR2, FGFR2, ALK, PIK3CA, STK11, ERBB4, BRAF, KRAS, TP53, EGFR
Column: 535_2026_2479_MOESM11_ESM.xls-Sheet1-Unnamed_6; 535_2026_2479_MOESM11_ESM.xls-Sheet1-Unnamed_11; 535_2026_2479_MOESM11_ESM.xls-Sheet1-Unnamed_16

Genes (13): FGFR3, EGFR, STK11, DDR2, ERBB4, NOTCH1, PIK3CA, SMAD4, ALK, NRAS, FGFR2, TP53, PTEN
Column: 535_2026_2479_MOESM13_ESM.xls-Sheet1-Unnamed_6; 535_2026_2479_MOESM13_ESM.xls-Sheet1-Unnamed_16

Genes (14): NRAS, PIK3CA, ERBB4, NOTCH1, FGFR3, ALK, PTEN, EGFR, DDR2, TP53, STK11, FGFR2, SMAD4, FBXW7
Column: 535_2026_2479_MOESM13_ESM.xls-Sheet1-Unnamed_11

Genes (18): AKT1, PTEN, EGFR, FGFR3, ALK, TP53, FGFR2, FGFR1, STK11, CTNNB1, NOTCH1, DDR2, BRAF, ERBB2, KRAS, ERBB4, FBXW7, SMAD4
Column: 535_2026_2479_MOESM14_ESM.xlsx-TSVC_variants_IonXpress_006_hg1-Unnamed_6; 535_2026_2479_MOESM14_ESM.xlsx-TSVC_variants_IonXpress_006_hg1-Unnamed_16

Genes (17): TP53, SMAD4, NOTCH1, ERBB2, FBXW7, ERBB4, DDR2, FGFR1, STK11, PTEN, EGFR, FGFR2, KRAS, BRAF, FGFR3, ALK, AKT1
Column: 535_2026_2479_MOESM14_ESM.xlsx-TSVC_variants_IonXpress_006_hg1-Unnamed_11

Genes (14): ERBB4, FGFR3, EGFR, FGFR1, PTEN, STK11, NRAS, FBXW7, DDR2, AKT1, TP53, MET, CTNNB1, SMAD4
Column: 535_2026_2479_MOESM15_ESM.xls-Sheet1-Unnamed_6; 535_2026_2479_MOESM15_ESM.xls-Sheet1-Unnamed_11; 535_2026_2479_MOESM15_ESM.xls-Sheet1-Unnamed_16

Genes (22): FGFR3, AKT1, BRAF, NRAS, FBXW7, ERBB4, ALK, KRAS, DDR2, CTNNB1, SMAD4, FGFR2, PIK3CA, MET, STK11, FGFR1, TP53, ERBB2, PTEN, MAP2K1, EGFR, NOTCH1
Column: 535_2026_2479_MOESM18_ESM.xlsx-TSVC_variants_IonXpress_007_hg1-Unnamed_6; 535_2026_2479_MOESM18_ESM.xlsx-TSVC_variants_IonXpress_007_hg1-Unnamed_11; 535_2026_2479_MOESM18_ESM.xlsx-TSVC_variants_IonXpress_007_hg1-Unnamed_16; 535_2026_2479_MOESM20_ESM.xls-Sheet1-Unnamed_6; 535_2026_2479_MOESM20_ESM.xls-Sheet1-Unnamed_11; and 6 more

Genes (13): ALK, SMAD4, ERBB4, EGFR, ERBB2, FGFR3, FGFR2, TP53, KRAS, DDR2, NOTCH1, STK11, AKT1
Column: 535_2026_2479_MOESM19_ESM.xlsx-TSVC_variants_IonXpress_008_hg1-Unnamed_6; 535_2026_2479_MOESM19_ESM.xlsx-TSVC_variants_IonXpress_008_hg1-Unnamed_11; 535_2026_2479_MOESM19_ESM.xlsx-TSVC_variants_IonXpress_008_hg1-Unnamed_16

Genes (21): ERBB4, FGFR3, FGFR2, TP53, DDR2, PTEN, STK11, FGFR1, NOTCH1, BRAF, EGFR, NRAS, PIK3CA, AKT1, MET, SMAD4, FBXW7, KRAS, ALK, CTNNB1, ERBB2
Column: 535_2026_2479_MOESM21_ESM.xls-Sheet1-Unnamed_6; 535_2026_2479_MOESM21_ESM.xls-Sheet1-Unnamed_16

Genes (20): FBXW7, ALK, KRAS, STK11, FGFR3, ERBB2, ERBB4, AKT1, PTEN, SMAD4, MET, FGFR2, NRAS, NOTCH1, PIK3CA, TP53, FGFR1, DDR2, BRAF, EGFR
Column: 535_2026_2479_MOESM21_ESM.xls-Sheet1-Unnamed_11

Genes (14): PTEN, SMAD4, PIK3CA, NRAS, EGFR, FGFR1, TP53, KRAS, FBXW7, DDR2, FGFR3, ERBB4, FGFR2, STK11
Column: 535_2026_2479_MOESM22_ESM.xls-Sheet1-Unnamed_6; 535_2026_2479_MOESM22_ESM.xls-Sheet1-Unnamed_11; 535_2026_2479_MOESM22_ESM.xls-Sheet1-Unnamed_16

Genes (18): MAP2K1, NRAS, EGFR, FBXW7, ALK, STK11, ERBB2, NOTCH1, MET, FGFR3, FGFR1, ERBB4, DDR2, PIK3CA, TP53, SMAD4, FGFR2, CTNNB1
Column: 535_2026_2479_MOESM23_ESM.xls-Sheet1-Unnamed_6; 535_2026_2479_MOESM23_ESM.xls-Sheet1-Unnamed_11; 535_2026_2479_MOESM23_ESM.xls-Sheet1-Unnamed_16

Genes (20): CTNNB1, PIK3CA, PTEN, NRAS, MET, FBXW7, SMAD4, TP53, ALK, KRAS, FGFR2, BRAF, AKT1, DDR2, FGFR3, NOTCH1, STK11, ERBB4, EGFR, FGFR1
Column: 535_2026_2479_MOESM24_ESM.xls-Sheet1-Unnamed_6; 535_2026_2479_MOESM24_ESM.xls-Sheet1-Unnamed_16

Genes (19): TP53, FGFR2, FGFR1, PTEN, PIK3CA, KRAS, NRAS, EGFR, ALK, NOTCH1, SMAD4, STK11, FBXW7, MET, BRAF, FGFR3, ERBB4, DDR2, AKT1
Column: 535_2026_2479_MOESM24_ESM.xls-Sheet1-Unnamed_11

Genes (21): AKT1, TP53, ERBB4, FGFR3, NRAS, STK11, SMAD4, BRAF, FGFR2, MET, PIK3CA, ERBB2, DDR2, EGFR, FGFR1, MAP2K1, KRAS, ALK, PTEN, FBXW7, NOTCH1
Column: 535_2026_2479_MOESM25_ESM.xls-Sheet1-Unnamed_11

Genes (13): EGFR, BRAF, SMAD4, KRAS, ALK, STK11, FGFR3, PTEN, CTNNB1, AKT1, TP53, ERBB4, DDR2
Column: 535_2026_2479_MOESM26_ESM.xls-Sheet1-Unnamed_6; 535_2026_2479_MOESM26_ESM.xls-Sheet1-Unnamed_16

Genes (12): DDR2, ERBB4, EGFR, PTEN, STK11, TP53, AKT1, SMAD4, BRAF, ALK, KRAS, FGFR3
Column: 535_2026_2479_MOESM26_ESM.xls-Sheet1-Unnamed_11

Genes (6): STK11, KRAS, SMAD4, EGFR, TP53, FGFR3
Column: 535_2026_2479_MOESM27_ESM.xlsx-TSVC_variants_IonXpress_003_hg1-Unnamed_6; 535_2026_2479_MOESM27_ESM.xlsx-TSVC_variants_IonXpress_003_hg1-Unnamed_11; 535_2026_2479_MOESM27_ESM.xlsx-TSVC_variants_IonXpress_003_hg1-Unnamed_16; 535_2026_2479_MOESM28_ESM.xlsx-TSVC_variants_IonXpress_001_hg1-Unnamed_6; 535_2026_2479_MOESM28_ESM.xlsx-TSVC_variants_IonXpress_001_hg1-Unnamed_11; and 1 more

Genes (14): ERBB4, MAP2K1, NRAS, DDR2, STK11, PTEN, SMAD4, BRAF, FGFR3, TP53, EGFR, FGFR1, PIK3CA, FBXW7
Column: 535_2026_2479_MOESM29_ESM.xls-Sheet1-Unnamed_6; 535_2026_2479_MOESM29_ESM.xls-Sheet1-Unnamed_11; 535_2026_2479_MOESM29_ESM.xls-Sheet1-Unnamed_16

Genes (18): NOTCH1, FBXW7, STK11, PTEN, FGFR3, MAP2K1, NRAS, ERBB2, EGFR, FGFR2, KRAS, PIK3CA, SMAD4, ERBB4, DDR2, ALK, MET, TP53
Column: 535_2026_2479_MOESM31_ESM.xls-Sheet1-Unnamed_6; 535_2026_2479_MOESM31_ESM.xls-Sheet1-Unnamed_11; 535_2026_2479_MOESM31_ESM.xls-Sheet1-Unnamed_16

Genes (15): DDR2, PIK3CA, STK11, MET, ERBB2, NOTCH1, ERBB4, FGFR1, NRAS, SMAD4, EGFR, FBXW7, ALK, TP53, FGFR3
Column: 535_2026_2479_MOESM32_ESM.xls-Sheet1-Unnamed_6; 535_2026_2479_MOESM32_ESM.xls-Sheet1-Unnamed_11; 535_2026_2479_MOESM32_ESM.xls-Sheet1-Unnamed_16

Paper: PMC13695673
